Paper: PMC6320425
Source: Rummagene, which extracts columns of genes from supplementary tables. Genes are given as human symbols even where the study used another organism, and not in the table's order.

Column: ijmr_v7i2e10349.nxml--Participant_number
Caption: There were 14 participants of an equal number of men and women (**Table 2**)  The demographic characteristics of participantsp1p2p3p4p5p6p7p8p9p10p11p12p13p14
Genes (6): EXOSC8, EXOSC9, EXOSC1, EXOSC2, EXOSC6, EXOSC10
